Paper: PMC11246854
Source: Rummagene, which extracts columns of genes from supplementary tables. Genes are given as human symbols even where the study used another organism, and not in the table's order.

Column: fmed-11-1364089.nxml-Table_2-Antibodies_to
Genes (9): CD34, CD68, CDKN2A, ERG, NFASC, PMEL, SMN1, SOX10, TP53
